Paper: PMC11813780
Gene lists read by software from the paper's tables and supplementary files (Rummagene). Names were converted to human gene symbols, whatever the organism studied; row order is not kept.

Column: fendo-16-1525373.nxml-Table_1-Subtype_of_monogenic_diabetes
Genes (20): PDX1 STAT3 GATA4 NEUROD1 WFS1 ITCH LRBA IER3IP1 MNX1 GLIS3 NEUROG3 GATA6 NKX2-2 ONECUT1 YIPF5 INS RFX6 ZFP57 PTF1A PAX6

Column: fendo-16-1525373.nxml-Table_2-Responsible_gene
Genes (14): CEL HNF1B APPL1 NEUROD1 PDX1 HNF4A HNF1A KCNJ11 KLF11 GCK INS BLK ABCC8 PAX4
